Paper: PMC6321629
Source: Rummagene, which extracts columns of genes from supplementary tables. Genes are given as human symbols even where the study used another organism, and not in the table's order.

Column: NIHMS1514166-supplement-3.xlsx-Sheet1-Unnamed_2
Caption: genes and genes that distinguish pre-B ALL from other subtypes of B-ALL (Figure 5A; **Data S2**)
Genes (44): PRDM1 SH3BP5 TLE3 BCL6 ITGA6 LYN CEBPA HOXA9 BLNK HOXA5 FLT3 AKAP12 CD9 VPREB3 BACH2 CD69 ID2 SYK MERTK SOCS2 CSF3R IL2RA PRKCZ ZAP70 ALOX5AP TCL1A NID2 FAT1 CD34 CD99 IL13RA1 TCF3 BAALC BLK PBX1 ROR1 TRIB2 VPREB1 MEIS1 POU2AF1 EMP1 IGLL1 CCND2 IRF4

Column: NIHMS1514166-supplement-3.xlsx-Sheet1-Unnamed_5
Caption: genes and genes that distinguish pre-B ALL from other subtypes of B-ALL (Figure 5A; **Data S2**)
Genes (223): VEGFA MGAT5 ARID1B WDFY3 FRS2 PTK2B PIK3R6 IL2RA PHB1 GAS7 HIVEP2 DDX5 UCK2 ADCY7 FAM107B SGMS1 EXOC6 CERK NFATC3 ZDHHC14 ALPL E2F2 HVCN1 PTPN1 HDAC5 STAMBPL1 MYC SOCS2 KLF9 RASGRP2 ARID4A CAMK2D ENO1 CCM2 SLC4A2 ARFGEF2 RHOH SIK3 SPTBN1 NFKB2 PIF1 INPP5A GRB10 PLXNC1 LITAF JARID2 DDX6 CCND3 BIN1 BCL7A MTAP TXNDC11 BCKDHB ZFP36 EBF1 ASCC1 TYROBP NMRAL1 TRIM11 PLEKHG2 SNX30 ZMYND8 AGPAT2 IQSEC1 RAI14 UBC TEFM TSPAN14 IRAG2 IRF1 PDE4B ARHGAP25 WDR77 TIAL1 BZW1 SEC11C WDHD1 BCL6 SBNO2 PROS1 EIF2S1 DGKD SH3KBP1 PPP1R16B SYVN1 ACAA2 ST6GALNAC3 BCL11A NEIL1 EIF4G3 MRPL49 FRMD6 CAPSL SMARCA4 ABLIM1 CDK19 SSH2 E2F7 LEF1 FAM53B JUND PHGDH ZBTB18 MTSS1 CLSPN FGD3 CD44 NFKBIZ ATAD5 PML FOXN3 PLCL2 CNP E2F8 ABHD13 TLE3 RAPGEF5 DAPP1 TCF3 TULP4 TMEM108 KANSL1L FGFR1OP2 BRIP1 TNRC6C IFI30 MAP3K1 KDM5C ATF6 IL6ST DOP1B VPS26C NHERF1 PPCDC POLM SOCS3 INPP5K PLEKHA2 TTI2 FBXL3 SH2B3 CYTH1 DUSP5 ELOVL6 CARD6 BICRA LYN XRCC6 CLINT1 BMAL1 SFPQ SYK CCNG2 GAR1 SLC30A7 KIF22 STX7 GNE TUBB2B FAM3C KNTC1 WDR62 PFKFB3 BCL2L1 PHIP CMSS1 SRI STK4 LRCH1 BIRC3 DTL RUNX1 RMI1 CEP170B ITGA6 FRYL VPREB1 HIVEP1 GSE1 NOTCH1 P2RX3 ANKRD44 HSD17B11 NIBAN3 UBLCP1 BPTF WDR47 ZMIZ1 ACSL1 TRAK2 NUF2 ANO6 PTP4A3 POLD1 NRM LDHA RBBP8 MAP4K2 SLC19A1 ATXN7L1 CBL IL7R TNFRSF19 CYTIP CCDC97 OTUD5 B4GALT4 RELL1 BMF SERINC3 PRKCH RERE ARL5B PIK3R1 IQGAP1 NDC80 TRIP4 GNS CEP95 SLA ELK4 IRF2 CMIP

Column: NIHMS1514166-supplement-3.xlsx-Sheet1-Unnamed_7
Caption: genes and genes that distinguish pre-B ALL from other subtypes of B-ALL (Figure 5A; **Data S2**)
Genes (213): TREML4 TTPAL INO80 HERPUD1 SH2D3C NFKBID UBXN11 CAMK2D SLC12A3 HDAC7 BTG2 RASGRP2 SLA STOML1 DNTT MED29 MAST3 TRMT1 TUBD1 BFSP2 AIP CD47 RARA IL2RA SUSD1 H4C4 BMF CHAC1 MPV17L2 PRRC2A PDE2A LSM4 AIF1 IRAG2 GIMAP4 B4GALNT2 TBC1D16 S1PR1 SETD1B CARNS1 DHX16 ERG TYROBP TAF8 GPR157 PTP4A3 RHOF SLC10A7 RPS6KB2 BIN1 UBC SH3BGRL3 TBC1D10C AKNA TXNRD3 PPP1CA GRAMD4 RAD9A HEG1 DNAJB13 CDK6 FLOT1 WHRN PHETA1 PRNP PTEN AP3D1 NRARP NFKBIL1 RAB5C IRF2BPL PLEKHA2 RHOH GNGT2 PIM1 PDE4C LOXL3 TAGLN2 RCSD1 BCL6 PAF1 CPLX2 SPATA13 VPS45 MIDN SNX5 ZFP36 PLEKHG2 CERK B9D2 BYSL ALPL TIFAB CAP1 CORO1B POLR3GL CIRBP MYL10 CDK9 CCND3 DGKD H1-3 PPP1R18 POU2AF1 NELFB BLNK DOK1 LTA IL21R MKNK2 SYK CSK NRM BTD UBLCP1 CD79B CAPSL IFNGR2 ST3GAL6 LBR PITPNM1 CD69 CDS2 IER5 ATP6V1G2 NFIX MOB3A NUP160 DUSP2 JUND VEGFA PPP3CC TMEM120B PHOSPHO1 MDC1 PLEKHO1 CORO1C MSI2 VPREB1 CRADD SELPLG SUFU ARID1A TXNIP HNRNPF TMEM108 USP36 NRXN2 GIMAP6 DENND2B CYTH1 PML M1AP PLCG2 RPL27A SCN4A DDX39B UCP2 FAM53B BCL2L1 NACC1 PDE8A GNA15 RMI2 VMP1 ABI3 MEF2D MCL1 SH2B3 TCF4 DHX37 MED20 TOR4A CEP85 LYL1 RAD51D PPT1 PLEKHO2 RAB3A GNA11 TOP3B GTF3C1 SNX29 PTPRCAP TREML2 TGFB1 PIK3R2 PIGV PLXNA1 ARHGEF3 IFI30 WDFY4 ELK4 ADAMTSL4 LHPP CD79A RFFL IFT57 ARHGEF1 ARHGAP25 RAPGEF5 PRKCZ POU2F2 NFATC3 ELF4 MACROH2A1 FGGY RPS19 ARID5A PRKCA TNF CXCR4 KDM2A
